Gene lists read by software from the paper's tables and supplementary files (Rummagene). Names were converted to human gene symbols, whatever the organism studied; row order is not kept.

Genes (8): IL1B, BDNF, SLC6A4, GNB3, TPH1, HTR1A, OXTR, HTR2A
Column: jpm-12-00693.nxml--Related
Caption: with the GG genotype (24.0% vs. 2.2%, p = 0.014) in the remission group (**Table 4**)  Genotype of the remission and nonremission patients(N = 45)%BDNF32.0GNB340.0HTR2A48.0HTR1A36.0IL1BTPH1SLC6A424.0OXTR

Paper: PMC9146151
